Paper: PMC13012265
Gene lists read by software from the paper's tables and supplementary files (Rummagene). Names were converted to human gene symbols, whatever the organism studied; row order is not kept.

Column: v1.xml-Table_2-Gene
Genes (26): AMZ1, ANO4, AOPEP, CASQ2, CASZ1, CDKN1A, CILP, DMPK, DPF1, FADS1, GATA4, MYH6, MYO18B, NEO1, NPR3, NRG1, PLEC, PRSS55, RBM20, RSPH6A, SLC35F1, SOST, SYMPK, TCF21, TTN, UQCRB
